Paper: PMC8435763
Source: Rummagene, which extracts columns of genes from supplementary tables. Genes are given as human symbols even where the study used another organism, and not in the table's order.

Column: 12063_2021_Article_214.nxml--Unnamed_0; 12063_2021_Article_214.nxml--Factor
Caption: factors influencing the last mile delivery are ranked (Suresh and Yogesh 2021) in Table **6**  Ranking of factors for the last mile delivery during Covid-19 eraF1F2F3F4F5F6F7F8F9F10
Genes (8): F7 F2 F5 F3 F8 F9 ATP5PF F10
